Paper: PMC13525873
Source: Rummagene, which extracts columns of genes from supplementary tables. Genes are given as human symbols even where the study used another organism, and not in the table's order.

Column: JEV2-15-e70362-s012.xlsx-HEK293_RAB_protein_IBAQ-Supplementary_Table_6
Genes (42): RAB10, RAB11A, RAB11B, RAB12, RAB13, RAB14, RAB18, RAB1A, RAB1B, RAB21, RAB23, RAB24, RAB27A, RAB28, RAB29, RAB2A, RAB2B, RAB31, RAB32, RAB33B, RAB34, RAB35, RAB39A, RAB3A, RAB3B, RAB3C, RAB3D, RAB40B, RAB40C, RAB43, RAB4A, RAB5A, RAB5B, RAB5C, RAB6A, RAB6B, RAB7A, RAB8A, RAB8B, RAB9A, RAB9B, RABL6

Column: JEV2-15-e70362-s012.xlsx-HCM_myoFB_RAB_protein_IBAQ-Supplementary_Table_6
Genes (37): RAB10, RAB11A, RAB11B, RAB12, RAB13, RAB14, RAB18, RAB1A, RAB1B, RAB21, RAB23, RAB24, RAB27A, RAB27B, RAB29, RAB2A, RAB2B, RAB31, RAB32, RAB34, RAB35, RAB3A, RAB3B, RAB3D, RAB43, RAB4A, RAB4B, RAB5A, RAB5B, RAB5C, RAB6A, RAB7A, RAB7B, RAB8A, RAB8B, RAB9A, RABL6
